Paper: PMC3278922 (part 8 of 18)
Gene lists read by software from the paper's tables and supplementary files (Rummagene). Names were converted to human gene symbols, whatever the organism studied; row order is not kept.

Column: srep00264-s3.xls-Supplementary_File_07-Gene_symbol
Caption: Supplementary InformationSupplementary_Datafiles_excelsheets
Genes (2274): MTRES1, ADI1, SLC35E2B, PTP4A3, SYTL4, CCDC74B, MSLN, GGH, POLI, ZNF681, STK38L, F8, UBIAD1, VPS13A, SH2D2A, ACSS3, PCBP2, ELOVL2, LGALS3BP, CC2D1B, RETSAT, FAM86B1, CYP4Z1, SQLE, TMED9, HENMT1, TMBIM4, PLOD2, GLCE, NKAIN1, CLEC3A, ZNF778, ANO9, GTF3C6, AARD, ZNF160, CDK18, VPS39, HSD17B7, FZD7, B4GALT1, ACTN1, VSNL1, TPSAB1, COX8A, ZNF486, ALDH2, RGMB, ARMCX5, ZNF75A, ASPM, MIA, PLA2G12A, TOR4A, RELB, SLC48A1, AMOT, THBS4, TNKS2, SKIC8, ERGIC1, GPT2, KMT2E, IVD, EFCAB7, LRP6, CCDC78, IFNAR2, PPP1R18, ARHGEF38, JKAMP, SUOX, RASSF4, PDE9A, ZNF652, ZNF467, BAG2, ERBB3, GBE1, KLK7, MPZL2, ETNK2, LYNX1, RASEF, ISCA1, ZC3H10, DBF4, FBRS, AKAP9, ACTR3B, TSKU, GIMAP4, GJC3, SLC1A2, TUBB3, KLK8, GLRB, PRRG2, AIM2, EDARADD, CARMIL1, APOL1, CDCA7, WBP1L, CDKN2A, ZNF446, PLEKHG4B, GLMP, KCNK15, CTSC, PRR13, CPSF2, EPHB2, PARP3, VEGFA, FBXL7, GSAP, DCTN6, UGCG, CXXC4, SFXN5, CSAD, FBXO4, TCTN3, KIF15, SEMA4B, TTC39C, IDE, TET1, CAVIN1, CCDC74A, GABRP, ZFAND4, MIGA1, CD27, FAT2, CCND1, GAN, PLEKHO1, OSTC, SYT8, SHPK, TANC2, TMEM192, PFKP, CBR1, ANKRD30A, ULBP3, PSMC1, DUSP4, TCEAL4, ZNF224, HORMAD1, THEMIS2, CGREF1, ALG1, TPX2, PDGFRA, SLC6A14, CES4A, DENND4A, KRT81, WAC, PTS, NAPRT, RPL39L, AGR2, PDIK1L, TMEM45A, AZGP1, OCIAD1, TCF7L1, LNX2, KLK5, UGDH, LPIN1, RAB5B, MYCT1, ZNF276, MAN2B2, CRB3, ZNF487, RNF185, DGKQ, ZBTB42, CD2BP2, ARHGAP22, MAOB, NAA60, CPLX1, NUDT18, SLC25A14, NCF1, PLOD1, PCBD2, PTX3, CCDC144A, USP32, LRRC8D, PCSK6, S100A1, CHFR, MEAK7, PLPP5, SMIM29, TES, PTPRA, AHCYL2, CDK6, TCEA3, SYTL2, CCDC125, MAPT, TBC1D30, LAMC2, PLA2G4A, RAB9A, ARSA, MEX3A, RAD21, GPR161, TVP23B, AKR1E2, TFPI, FBP1, GLA, BCAS1, FADS2, BBS5, JAG2, LTBP1, SLC25A13, SCRN2, ATOSB, NCK2, BTN3A2, ZNF347, PRR15, SLC44A2, XTBD1, PLIN2, BAG1, SPATA6, KLHL6, SCGB1D2, LRBA, ZNF568, SIPA1L3, CORO1C, SLC66A3, MYG1, ECI1, APPL2, GPSM3, KRT16, RXYLT1, MYO1G, CX3CL1, ST8SIA1, CHRNA9, SPHK1, DDHD2, TONSL, ALG11, H4C5, ACADSB, ADCY9, CFAP36, CCNE1, PRR15L, ADCK5, CHRAC1, ZNF776, RPL21, CREB3L2, TOP1MT, SERPINB8, LMBRD2, AAAS, AP3D1, EPHA2, HSPA6, C17orf75, ME1, DSC2, ZNF680, LY6E, NBPF9, GJA5, SLC35A4, ELAPOR2, CSRP2, SRR, GEMIN8, NBPF3, HERC1, PIK3AP1, CBS, HID1, PDE1C, BMAL2, NPNT, GAK, TTYH1, SERPINI1, ZNF799, NSF, BCAT1, BTBD1, MRPS26, GTSE1, AVEN, AMDHD2, RABEP1, CBX4, ATXN7L3B, NFIA, DUSP1, PDCD1LG2, KCTD6, DNAJC15, BOC, CNPY2, ZSCAN29, EMP1, QDPR, DHX29, ACTG2, FAM89A, ADGRB2, PEX11G, ZNF845, FAM171B, LONP2, NUMBL, PPIP5K2, MIDN, ZNF558, DYNC2LI1, BCL11A, UBE2J1, DPP9, TMEM62, CRADD, MSANTD3, RCAN1, SCAF8, WWP2, ACVR1B, SLC12A8, PSMB9, ANKEF1, GALNT7, CDCA2, ZNF136, TRIM23, ZG16B, KRT6B, CYCS, RABL2B, RHOBTB2, PEX1, IL2RA, ZBTB48, MCCC2, SMARCD3, ODR4, NMB, PLEKHF1, DNAAF19, ESR1, IL15RA, AAGAB, CXXC5, MOB3B, FAM13A, NOSTRIN, PDE1A, CDCP1, MTMR11, C12orf57, CARF, SLC19A2, FSIP1, DNAJC14, MIF4GD, MAP2, FABP4, GLUL, ARRDC3, VGLL1, EGLN3, RNF4, TBC1D14, SHISA2, SMCR8, ASAH1, OSCP1, CHCHD5, CDS1, DDRGK1, STK36, UQCC1, NEMP2, EZH2, TNFSF13B, HAGH, SEMA6B, CLEC7A, VPS13B, KATNIP, FOLH1, KITLG, HIGD2A, PTPRB, SYNJ2BP, COG7, ZNF43, PREX1, CD6, ACOX3, ASH2L, GSDMC, ELP2, ARNT2, ALAD, TMEM94, SLC66A1, C17orf58, DEK, NXN, PLP2, KANK1, GLIPR1, RSPH1, RGS22, SLC38A5, DCTN2, TIGD2, GTF2H2, TRAM2, HAPLN3, TNXB, CDC25A, TCP11L2, TMBIM6, BBOF1, SPATA20, ARB2A, PPAN-P2RY11, RMDN3, MDFI, SMCO4, CLMP, NEDD4L, UVSSA, RAMP2, D2HGDH, ZNF587, MMP7, MDK, RPF2, SLC2A8, TBC1D12, CCNL2, E2F3, UBE2E3, AR, HMGA1, LMNA, PDE5A, FNDC3B, GADD45A, ABAT, HECTD2, APBB3, CTTNBP2NL, CPEB2, DUSP7, TP53INP1, ZNF174, BCAM, SYNC, MAGED4, L3MBTL1, TMEM254, TMEM230, RUFY3, BIN1, ABCA9, PTPN14, CLGN, NDUFAF4, YPEL4, HLA-DRA, SLC25A46, PARD6B, TMEM26, FXYD6, S100A9, ATP8A2, WDR62, KIF5C, PYCR2, NFIX, GNPDA2, NRN1, CETN2, CDT1, TRIM29, GAMT, ECSCR, SMURF1, NOTCH1, STEAP2, MCRIP2, FITM2, NEK2, DNAJB4, KRT14, QNG1, ACBD4, C4A, H4C8, GATAD1, MREG, MCUB, PPP1R14C, COL14A1, SELPLG, RREB1, WDR73, SACS, GOLPH3, NECAB3, KCNG1, PIBF1, TOB1, BTBD3, TMEM116, TPM2, ARSG, BCL2A1, TSPAN11, SDHAF3, TTI2, ATG5, ANKAR, VPS18, IFT70A, KBTBD3, FOXP1, PPCS, MEGF9, GOLGA8B, CPA3, INTS6, BBC3, KIF14, SHOC2, MECOM, CDK5, CALR, FBXO10, FAM171A1, STEAP4, FMNL2, CLN3, FHIP2B, SERPINB6, KLF15, TUBGCP6, CEP290, ZNF292, SURF1, NME5, SAA1, PODN, IKBKB, MAGED1, CCDC102A, TMEM158, A2M, PZP, TP53BP2, CALML5, ZNF441, CLCN7, KLHDC9, NDFIP1, ESAM, LLGL1, DHCR24, LLGL2, RPS27L, MMD, HEPH, RAB11FIP4, FNIP1, RAI2, NMNAT3, ST8SIA4, GSR, SRPK1, FLNA, COL9A3, AMFR, OSBPL3, CD163L1, STXBP1, HDAC2, ANKRD50, IL21R, VIPAS39, MACIR, NCAM1, DDR2, ZXDB, RNF25, CYP2J2, ACVR2B, PLEKHB1, NFIL3, CMYA5, MAST2, UNKL, DNAL1, LETM2, ITGA4, TM7SF2, IMPA2, ITGB7, CBLB, CTSF, PDLIM3, FBXL5, C3orf52, CENPN, WDTC1, CPNE8, PPP1R3D, CEP44, SYNPO2, MDP1, MINDY1, IQGAP2, NCAPD2, JMJD8, H2AC11, MSL3, ATP7B, MTAP, SUN2, LFNG, KLHL3, CENPF, LCMT1, DHX38, SPDL1, CERS6, ROPN1, ORAI3, PRKCB, IFT22, PLAAT2, STING1, UBASH3B, CYB5R2, MICAL3, MSI2, TIAM2, CCDC77, GAPDH, PRXL2A, STK16, ERBB4, MAP9, ZNF493, CEP128, COASY, REPS1, IGBP1, ALKBH7, ALDH1L2, PLCG2, BBIP1, CPA4, MALL, AREG, MTMR9, TBCE, DCPH1, CKAP2L, RAB11FIP5, CNKSR3, SYDE2, SLF2, ZNF844, PLAAT3, ANPEP, ABCA7, ALDH3B2, KDM4B, MED13L, DLGAP5, ABLIM3, ADD2, CORO2A, PISD, EXD3, FBN2, LCN2, PGR, CST9, TBC1D10A, GTPBP8, JPH2, ABHD3, ZNF44, CXCL10, ZNF619, CCDC170, TCTN2, KGD4, DHRS12, FCGR2B, NKAP, NECTIN2, KRT5, STS, TRIM13, ZNF559, PSRC1, RAB14, ZIC1, PCSK1N, KCNN4, SMUG1, CCDC122, WRAP73, TMEM139, WDR81, EVL, ACKR1, ACACB, PTK2, PLK1, UTP14C, CYB5R1, ADM, NDEL1, ID4, RCSD1, GAR1, PGPEP1, STON2, ZNF443, CHMP2A, DNMBP, RETREG3, SLC30A4, NSMCE4A, DIO1, CROT, STRADB, MTERF2, DNHD1, TADA3, BAD, GREB1, SCRIB, GBP2, AKIRIN2, COTL1, SEPHS1, LMO4, ABHD15, STK39, EEF1AKMT2, SPIN3, MRFAP1L1, GCSH, KCTD3, TBC1D16, RAB40C, KIAA0319L, RAC2, C4B, FGFR3, MYO5C, C19orf12, NES, TREM1, ZNF462, JRKL, FAM120A, ZC3H18, NUDT12, MIA3, LAD1, FAM110B, SMARCC2, TLE3, P3H2, CENPW, RNF14, POC1B, RICTOR, TNFSF15, OSTM1, LRG1, BTG2, NSD3, ANP32E, ICA1, CFDP1, H2AC8, MRPL43, EZH1, HEXIM2, ITGB8, EEF2, SLC39A11, IDUA, SLC52A2, BOP1, SH3BGRL, SLAMF8, TMEM59, SLC35F6, POLD4, FZD1, SLFN13, FAM199X, CD34, MPZL3, ZNF626, NEXN, SLC26A11, CHMP5, RUNX1T1, EPHB1, DDX10, VPS16, PAFAH1B2, CDCA3, PPP2R5A, SINHCAF, FAM110C, CMTM7, GPR137, ADGRV1, CHRNA5, HDIP1, HIF1A, PTGER4, ATP10D, CPLANE2, ACAP3, A2ML1, MTCL2, H4C6, CEP15, EIF4EBP3, MYLK, ZNF397, CA12, ENPP5, PROM1, STK38, GLIPR2, TTC8, HLA-B, PDE4D, CCNG2, PDIA3, AMN1, DYNC2H1, SCUBE2, DPH6, LONRF1, UQCRQ, MAPK3, FBXO25, GFER, IRX1, LY75, TTK, CDKAL1, WFDC2, VPS25, UCHL5, CYTIP, TESMIN, DEGS2, LOX, ZFP1, ANKRD42, KRT17, CELSR1, RALGPS2, SLC16A5, EPN3, MIEF2, SMO, CCN6, MMP1, TRPM4, RNF217, TMEM184A, SECISBP2, MCM4, LONRF2, GOLGA3, MST1, TMEM131, SPDEF, SCRG1, RANBP17, IFT140, CBR4, ZNF557, ZNF875, FAM204A, LTA4H, SPEG, CLEC14A, TFB1M, NINJ2, CHML, XRCC2, MTARC2, SLC41A1, ZNF141, PGM1, KLHL11, BTRC, ST6GALNAC5, TOGARAM1, RASSF5, CMC2, TFF3, WASF3, NRBP2, HRCT1, RBL1, HIP1, HDAC7, KCNA3, ATXN2, SIGIRR, SOX4, ZNF606, HEXIM1, TSPAN33, IGHMBP2, IDNK, RAB11FIP1, ARFGEF3, KRT15, ZNF611, ELAPOR1, SAMD1, ZNF689, FAN1, MYLIP, HOMER3, SERTAD4, DOCK2, WNK4, DLG5, LIAS, TOM1L2, DAPP1, ZNF239, MACROH2A2, VCF1, MCOLN1, DDIT4, TRAF1, FAM47E, DSCC1, CLSTN2, UBXN6, DDX24, NBEA, EXO1, FZD8, TMEM129, LST1, CMTM1, PRKACB, PHOSPHO2, MYB, TTC39A, ZNF48, CAMSAP3, FCGR3A, MCF2L, COQ7, BRD9, PGCKA1, AHI1, KRT6C, HILPDA, TMEM128, IL2RG, LOXL3, H2AC4, GSTP1, NCOR1, APH1B, PIMREG, CNN2, THSD4, COX18, SALL2, GATA3, SYT17, AKR7A3, ECHDC2, SLC6A11, TMC4, HEXD, PLEKHG2, LRRC32, FAM180A, ZC4H2, CASP8AP2, TPBG, CCDC7, ZYX, ATP6V0A1, ANGPT1, PCCA, RAB28, SLC25A20, RARRES1, LMF1, PBX1, MAGED2, ESM1, SEMA3F, SERPINB5, CADM1, UGT8, VWA2, NRCAM, RASD2, ZBTB26, BIK, ARPP19, CMBL, AKR7A2, COA4, OGG1, DENND4C, PPP1R16A, VPS13C, FAM174A, AKAP11, CRABP1, EPPK1, ZKSCAN7, IGFBP4, CHKB, ZMIZ1, S100B, BBS10, GPD1L, PLAAT5, NELFA, SHLD2, MATN3, NUP62, SPR, AP3M2, PNMA8A, ZNF792, HACD3, MORN4, DENND6B, EHMT1, MTMR7, KIF13B, SOX10, STUB1, TPM4, IL20RA, PSMG1, PIGL, B3GNT5, TMEM120B, RIT1, STN1, TUBB6, CHST11, CENPU, CHODL, FOXC1, TMEM43, RFK, ZNF625, SERF2, KRT23, SKP2, CD200, GLI4, RAB27B, MLST8, USP3, HECTD4, AMD1, DAPK1, HSP90B1, FOXP4, TEAD2, QTMAN, TBC1D1, NHERF1, TCEA1, ETS2, ROBO3, DENND2D, KANSL3, INPP4B, ZSCAN32, POLN, PDIA6, AQP1, C10orf88, GLUD1, ZNF595, KCNK2, SRC, ANXA9, CPT1A, TMEM123, CCDC159, TRIM3, SPCS1, PRRG1, DNALI1, FBXL2, FBXO5, FAHD1, PRDX3, MAML2, EPB41L4A, RHOT2, OXCT1, CTSW, TADA2B, CREB3L4, AKAP10, ABCA5, PLEKHA2, PLOD3, PADI2, NDC80, CAPN13, MAST4, PABIR2, ABI1, CYBRD1, FAM241A, RHOB, C9orf152, STXBP4, ASCC3, ATP8A1, GPR108, PLEKHG1, CBR3, PXMP4, RFLNA, CACNG4, ZC3H6, KRT18, ZNF396, SLC7A5, METRN, DRC3, CHEK1, LMNB1, WDR44, CSGALNACT2, P2RY2, PRNP, ZNF205, IL13RA1, LYPD6, PSAT1, CKMT1B, CAPN6, GRAMD1C, PACSIN2, ZNF678, FBXO36, HLA-A, HSDL2, TCEAL1, NAA50, SPATA17, CCDC39, NMI, SYNM, MARCO, LANCL2, CUTC, SLC16A1, TMEM47, EMSY, TMEM179B, DMKN, BLVRA, GOLM1, POU2AF1, RPL39, BUD13, KCTD15, HINFP, TOM1L1, C1orf198, MYL12A, RCN3, HCLS1, USB1, MRPS28, ZNF675, PLS3, SLC16A6, IRS1, RUFY2, CLIC4, UPP1, LAMTOR2, KCNMB1, TMEM65, FAT1, KRT7, TMEM222, SLC9A6, PDIA4, KCNK5, RARB, VRK1, ZFP14, SYNE3, ZFAND6, EME2, CERS2, PIP5K1C, SPRYD7, SLC29A3, IL4I1, SGSM2, SLPI, PRKX, NSMAF, FBXW8, NUDT16, EVA1A, FBXO32, YEATS2, ANK2, TMEM205, JARID2, CYP4B1, GEMIN5, SCNN1A, HBB, ETAA1, FANCB, PNPO, MAOA, GARNL3, ZNG1F, HEBP1, CDK19, BORCS7, EXT2, TIPARP, SLC5A6, NME3, HGH1, IFT54, REEP1, NAT1, MGST2, DTX3, TTC12, DCAF16, FABP7, MRFAP1, PEX7, ZNF429, ZNF740, FANK1, CSPG4, ZNF629, HMGCL, HHAT, LIN7A, DCXR, TRIQK, TAP2, CHIC2, SFRP1, ZNF552, TMPRSS13, CNN3, ST3GAL6, CCNY, TCEAL3, ABCD3, GINS3, TRIM2, COQ3, TCF19, PRDX4, CHD7, MPP2, RAD50, SLITRK6, PUF60, DEF8, APP, YPEL3, ATPAF1, TMUB2, BHLHE40, ART3, KICS2, SEPHS2, EXTL1, AHCYL1, MLKL, KAT6B, PATJ, KRT86, IQGAP3, CLIP4, SLC39A6, RTN4RL1, LY6K, CAPN8, LRIG1, ARHGAP35, CPE, FEM1A, PCDHB2, C1GALT1, WDHD1, TXNRD3, ZFYVE27, DCAF10, SDC4, ASS1, COQ10B, H2AX, ELMOD2, YPEL2, SOD2, MCM10, COQ4, H3C3, TM6SF1, ETS1, TMEM231, UPK3BL1, C6orf120, S100A8, LY6D, RUSC2, EFS, GRIP1, ZNF644, SRGAP1, AP1M2, PIK3C3, IFI27L1, ZFP3, SPG11, CCNB2, POMGNT1, IGFBP3, EPB41L5, AGO2, RELL2, CLBA1, LCP2, STAC2, RALGAPB, GALNT18, ANXA1, NAGLU, SLC30A8, MCTP1, SLC75A1, C5orf46, RAD51AP1, CYB5D1, TREX1, L3MBTL4, SIDT1, CNNM3, NPR3, SRRM2, DNAJC27, TAP1, CLCN4, CD79B, SRD5A1, SORD, CSRP1, PTPN13, CTC1, RAB11A, MYL9, SLC7A1, FRS2, SAMD13, C20orf96, TNFRSF11A, PCMTD2, NRAS, CHRD, TFF1, ZNF337, ADCY6, WNT5B, LOXL2, OTULIN, ICE2, MRPL27, TMEM67, NANOS1, AGR3, MRPS30, STXBP2, LRRC40, ACAP1, RAB17, PER2, ZNF483, TRPV6, MLXIP, TLDC2, TGFB3, MRTFB, CDK20, SLC44A4, VAV3, VANGL2, ZNF468, OGN, DDX5, PALM2AKAP2, GSTT2, PNRC2, EPHB3, CFAP69, NUDT4, F2RL2, TAFA3, RSAD1, ANGPT2, LDLRAD4, ARHGAP30, MCTP2, FAM161B, SUSD3, SLC39A9, ZDHHC24, ZNF737, PGP, TNFRSF21, FXYD5, RIMS4, MID1, COQ5, MAGOHB, DMAC2L, RPP40, TMEM8B, IER3IP1, UBD, SIX1, GSTA4, EMC3, ZFAT, PPARD, WDR35, CD96, MRPL54, N4BP3, ORC5, CDH3, COX15, SPIN4, NUP93, PUM3, COG1, RND1, CLCN5, PRR11, OCRL, KIF23, ADAMTS15, PEX11A, DIS3L, BMS1, RPS6KA6, SETD6, RFNG, P2RY10, SACK1D, TM2D1, RELL1, APLF, TTC13, MDH1B, ZBTB41, SNTB1, RGMA, SUB1, SESN2, EBF1, NAV3, GRPR, NPEPL1, LARGE1, PCOLCE2, ZC3H12C, MGMT, CD302, EN1, KIF16B, PATZ1, ELOVL7, RBP7, ABHD17C, ATP11A, DNAI4, WWTR1, SOX6, NCAPG2, DZIP1, APCDD1, FRMPD3, SCGB2A2, CYB5D2, PRRT3, SOSTDC1, RALGPS1, SLC34A2, GNB4, MEAF6, R3HDM2, INTU, RIPK3, LAX1, MPHOSPH6, RGS11, REEP6, LYRM1, TSLIG2, NRIP1, KDELR3, TSPAN3, CXCL11, HLA-DQA1, BICDL1, PIERCE1, PRXL2B, SLC35D1, SYS1, ACADS, COX16, PPP1R14A, RGCC, PDZK1, EPG5, ZNF613, ZNF700, EPSTI1, SLA, FYCO1, GDPGP1, APOOL, LRSAM1, PCDH1, CIB1, CAPG, GUF1, MKS1, ZNG1E, FBLIM1, PIGV, SCUBE3, ANKS1A, ATF5, TPM1, VPS37C, ARFGEF2, SPSB1, BTG3, EPS15L1, ERG28, BYSL, GPR160, ZNF287, ZNF280D, NUDT16L1, TMEM268, MLLT11, MICALL1, DHRS7B, GLB1L2, NUBP2, DSC3, MDM2, RTN4IP1, SANBR, HIVEP3, PDE7A, KIF12, GLYATL2, SNRPN, KALRN, GRK3, DENND3, BEND3, HACE1, CDCA4, NINJ1, SLC27A2, RAD51B, DBN1, TMEM106B, LYN, FSD1L, SLC7A8, SPSB4, NDUFB10, CCSER1, PKP1, COL27A1, CALD1, BLOC1S4, STK17B, PDZD2, ANKRD13D, ROR1, C8orf33, SUMO3, PRKAB1, CCDC57, SMN1, MTMR10, MON2, AIF1L, CERS4, HS6ST3, CLTC, RETREG1, TOX3, C5orf24, NABP1, CXCR6, RNF123, DCBLD2, PDE4B, GKAP1, SLC61A1, ZBTB37, SSH3, CDC42EP5, WDR31, CFD, CLEC5A, SHTN1, CCN1, RUSF1, DZIP3, SLAMF1, CD46, ZNF543, SOCS2, MARVELD2, ERCC4, ZNF667, PABPC3, SH2D4A, DPP7, ABCG1, ACOT9, ETV6, GDF15, VCAM1, MGAT3, CLCN6, CDC20, GASK1B, PPP1R3C, S100A2, TRAK1, GNPTG, ST3GAL5, GCNT2, SEC63, ANKS1B, TNS2, RCOR2, PTTG1, DENND1C, DACH1, SLFN5, LYPD6B, SUV39H2, ZNF24, FMN1, TRIB3, EML4, LCMT2, IL6ST, NDP, CEBPB, ZNF785, GSTM3, MBNL1, ASTN2, GPC2, KYNU, C1GALT1C1, FYN, WDR26, TMEM51, DMXL1, SMIM14, SRARP, SPSB3, LPAR6, ZSWIM4, CEP170, PRKCA, ST6GALNAC2, NSMCE1, PDLIM7, FAM234B, SLFN12, CHI3L1, DDHD1, GABBR1, BLTP3B, ANLN, MFAP3L, DCTN4, VIPR1, ROPN1B, CD163, SFXN2, SFT2D2, GBP1, LYPD1, TANK, MACO1, TSPAN13, IGF1R, UQCR11, GCNT1, ZNF320, RBCK1, CHI3L2, DGKD, CCDC134, RPS6KA3, TSPAN31, WDR90, RHOH, LUZP1, FAM174B, SPINT1, RNF145, ZNF75D, CUEDC1, HLA-F, ZFC3H1, H2BC11, PCSK7, LMX1B, TEX9, ABCA3, ZNF747, FDXR, PLCH1, CASZ1, CALU, NUCKS1, CAVIN3, KIF18A, DSG3, FAH, MRPL51, CHST3, LBR, TNC, LSR, SLC9A1, TPRG1, NCDN, FBF1, TDRD5, PRR5, RNF135, ZSWIM7, PPP1R26, GFRA1, RHOT1, VMAC, USP35, SCIN, PRRX2, P4HA1, PPP1R1B, FBXO8, BMPR1B, SLC39A3, GEM, HYCC1, SLC35C1, HAGHL, GLI3, CGA, ZNF623, TSTD1, HPGD, BCL2, DEPP1, EOGT, MTHFD1L, APLN, MET, NECTIN1, ZNF763, ITM2B, CANT1, MORN1, BBS4, ZNF814, GAS6, FUT8, C1orf115, POU3F3, CDK8, ABHD2, RFLNB, TLR2, BLVRB, MAPKBP1, PLEKHA6, ABCA10, LSM14A, GALNT6, SERINC2, TBC1D19, ESYT2, PTER, HCAR1, CYRIB, AMER1, NCAPH, NT5E, DYSF, SETDB2, FAM107A, FBXL17, MRPS34, OSR2, RAB26, FASN, MAGI3, PPT1, ALDH1B1, ATP5MC2, ASCL2, COX11, SLC7A2, KLHDC3, SMN2, VLDLR, PAFAH2, RAB30, MAGED4B, WASHC1, TPD52, CCDC183, PPM1H, ZNF329, DEPDC1B, GID4, SPOPL, GPT, ZNF217, FSCN1, CD36, UCHL1, HOOK1, HYPK, ZNF350, PYROXD1, PIM2, SLC43A3, MLPH, ARRB1, ANKRD30B, HACD1, ZNF14, ZBTB5, TMEM217, ZMYND10, PLAUR, CALHM6, GREB1L, PERP, MTUS1, SLC22A5, PALM, ZNF385A, ZNF263, SIPA1L2, SORT1, HLA-E, SKA3, CTNND2, EFNA5, WDR19, ABCC4, RORA, BTN3A1, SYBU, FCRL5, CTPS1, MPV17L, SLC45A4, BCL11B, PLEKHF2, LEPR, CD37, PNPLA4, ZMAT1, IL34, CHIC1, H1-1, LPIN3, MRC1, FLYWCH2, APOL6, KLK6, IL32, LYPLAL1, CST3, RAP2C, GTF2H2C, FAAH2, CLDN1, DEPDC1, ATP8B1, TBC1D9, SEL1L3, CIAO3, PTEN, CETN3, GSTT2B, FRMD3, ZNF83, MED30, PROSER3, SLAMF6, VPS37A, CP, IL27RA, CCDC102B, C11orf58, MTHFD2L, MTHFR, YTHDC2, MAPRE2, RASD1, RAB3GAP1, ZNF93, CCDC106, TTLL4, MISP, ZNF707, CTSV, ITPRIP, PRSS16, F12, ATP2A3, CALB2, ZNF432, NDRG1, SIMC1, CERT1, ALG13, ZNF823, KIAA1755, CAB39L, NUS1, IFT88, ABCF1, ARL4C, TTC36, PARD3B, RGS5, ZNF107, FAM20C, COPG2, CBX2, CRTC2, SPOCK2, ABTB2, TPCN1, BLOC1S1, DISC1, STAC, RCBTB1, FRMD4A, SELENOP, RAB3D, ACOX2, CENPC, SLC43A1, CRACDL, TTC6, DOK2, IKBKE, SELENON, COX6C, ABCA6, MINPP1, STARD10, IFT46, TTLL7, TSPAN18, ZNF709, COPZ1, LEMD1, KLF5, SDS, MVD, COL4A2, SLC1A4, USP30, RAB3A, ZNF615, WDR55, SERF1A, FRAT1, ZNF580, C18orf32, LAMB3, IDO1, HGF, ZNF100, RSU1, PXDN, H4C13, IPPK, FCGRT, CILP, ZNF254, H2BC3, PRDM1, METTL15, RARA, SDSL, SACK1B, LAMC1, CDK17, CDKL5, STAM2, CYB5A, GBP5, ATP2B4, PAQR8, MTSS2, WWP1, CRIP1, GPRIN2, GLYATL1, ELF5, ZNF703, BIN2, ADIRF, ZBTB7A, SPRYD3, TELO2, RNH1, SCAMP4, ZNF417, RAB29, SCG5, INF2, ERLIN2, ANKS6, EID1, NICOL1, FGFR1, ALCAM, INHBA, RASGEF1B, NEIL2, MORC4, CAMK1, OLFM2, ARHGEF4, GLUD2, TSPAN1, FMO2, CIART, CCDC24, C7, C1orf226, ULK2, SLC18A2, PLEKHM3, TXNDC5, FOXA1, LETM1, NXT1, ABCC11, CCL13, ARAP1, PREX2, RAB3IP, SAMD8, FLYWCH1, ZCCHC10, ABI3BP, GOLM2, ARFIP2, CCR5, CIMAP3, ZNF431, ZNF430, HEATR6, CD3G, PTK7, RBP1, NLRC5, CBL, WFS1, NEK9, FAM221A, FAAH, BUB1, ZFYVE19, SHROOM3, UEVLD, FAM120AOS, DOK5, NAPA, PRTFDC1, RMDN1, EFHC1, TMEM71, SLC35A3, YIPF1, MEI1, TAPT1, HLA-DRB1, CCDC30, KIAA0232, NHSL3, CHAD, DNAJC12, WDFY3, LAMA2, SLC24A1, GATM, FUCA1, BCAR3, YES1, MEX3B, ADH1B, PLCD4, FBXW9, GIN1, ALG10B, NR4A2, C1orf159, RNF150, AFF3, GOLGB1, RERG, RABL2A, TAGAP, PPL, ZNF92, SOX11, IFRD1, ANKH, ZFX, DYRK4, NLRX1, MFGE8, ZNF577, MYL5, ZNRF1, SLC38A1, SCML2, G6PC3, SLC2A10, MSANTD4, NOVA1, ZNF28, MRAS, GTPBP2, XYLT2, PPDPF, SERF1B, LIMK2, ZNF701, HSD3B7, ZBTB16, MAP4K4, KRT6A, SRXN1, PAPSS1, PIGT, ALMS1, MND1, PHKA2, IFT56, MAPDA, EXOC6, MRPL15, SEMA3E, VASN, XPO5, RNF215, GRB10, ITPR1, SLC4A8, IL6R, ZNF736, TJP3, CCL5, COQ10A, NT5C, SAXO6, COPRS, CTNNA1, EPS8L1, ZNF836, ZNF532, ALOX5AP, PPIP5K1, ARHGAP31, SULT1A1, ATOSA, CACFD1, SESN1, TMEM219, CASD1, GLS, DNAJC19, PYCARD, NCOA7, AHNAK, SMAD3
